Paper: PMC8305935
Source: Rummagene, which extracts columns of genes from supplementary tables. Genes are given as human symbols even where the study used another organism, and not in the table's order.

Column: 13024_2021_473_MOESM1_ESM.xlsx-Differential_Genes_Clusters-Additional_File_1_Differential_gene_expression_analysis_for_each_cluster_vs_the_remaining_cells
Caption: months after transplantation, GFP-expressing TREM2 and isogenic TREM2-R47H xenografted microglia (xMGs) were isolated from 5x-hCSF**1**  Additional file 1. Sc-RNAseq information table. Data pertaining to the Seurat analysis of the scRNA-seq data contained in Fig. 1. Tables include samples basics and Seurat analysis parameters, cluster barcodes, results of differential gene expression analysis for each cluster, pseudobulk analysis and the foam cell gene signature
Genes (464): AGR2 BHLHE41 CPVL DBI S100A1 IK C12orf57 PTPN2 IFI6 USP18 SH3BGRL3 SELENBP1 C3AR1 SLC39A10 SLC7A8 CHCHD10 B2M TMIGD3 RABGAP1L HLA-DRB1 IFIT1 CEBPB HLA-DPA1 IRF1 IER5L GABARAPL1 IL1A ZNF791 MRC1 VSIG4 GPM6A CCL2 TNFRSF12A GK OLFML3 NIBAN1 GLDN TASL HCST OLFM1 TRMT1 SOCS3 ACY3 LCORL CCL3L1 CEBPD GADD45G C2 PDE3B PSMB9 HBB PLAC8 GBP1 MTIF3 IFIT5 BCL2A1 FOLR2 LILRA4 MPDZ ADK TFRC SP110 PTCRA PLAT RHOB TYW3 CH25H TNF RGL1 ZFP36 LIMS1 CCL4L2 PROCR KCNMA1 SLC11A1 LIMD2 MS4A7 HAMP CSTB NRIP1 PPIF SUCNR1 SQSTM1 NUP62 LGALS3BP UBE2J1 CTSD FCGR1A LGALS3 RGS18 CRYBB1 KDM6B APOC1 IFITM3 TUBA1A DDN HLA-DMA CCL3 GOLGA4 PLK3 IFITM2 SRGAP2B DDX60 TUBA4A DDX60L EMP3 TIFA PARP14 OSM CD37 CD69 STMN2 BASP1 CHCHD7 HERC5 TNFAIP2 CAST TAP1 SPARC STAB1 MAFB TAP2 HLA-DQA2 VMP1 NFKBID RBM6 BST2 IRF7 DUSP5 EGFL7 SERPINF1 CD9 TLE4 H2AC25 TCEAL3 XAF1 RTTN ACTG1 RIGI EGR2 IER3 NFKBIA MX1 CD36 TNFSF13B IL3RA IFIH1 TMSB10 UBE2L6 PDK1 MSR1 TYMP CD58 SERPINB9 FAM20C MT1E IGSF21 FGL2 BTG1 FABP5 SERPING1 EPSTI1 ISG20 EGR1 CALM1 LILRB4 LY6E DAAM1 RGS16 SGK1 TIGD4 CXCR4 HLA-DPB1 ATF3 CD48 MRPS31 ADGRE2 PTGER4 SLC1A3 IFI27 TREM2 FSCN1 TMEM144 BATF3 SLC12A5 NIN IFI35 PLSCR1 CASP4 NBL1 TNFAIP3 AMN1 SOCS1 CREM HLA-DQB1 GSTM3 LCP2 IER5 ICAM1 HLA-DQA1 CKB REL PPP1R15A DYNLT1 RALBP1 LYVE1 IER2 DDX21 CST3 HLA-B IL1RN ZNF292 PLTP NFKB2 MT2A RNASE6 IFITM1 SRGAP1 WIPF3 PARP9 FCGR3A NFIA SRGN IRF9 EML4 DAPP1 IL4I1 HELZ2 ABCG2 KCNJ2 FGF20 HESX1 HSP90B1 USP53 CIMAP1B TCF4 BLOC1S1 IFIT3 SPTLC2 H2AC20 SPATA13 C12orf75 DST DKK1 APOC2 FPR1 MCL1 TNFSF10 THRA CAPG CXCL10 ASAH1 BEX2 CDKN1A NSA2 SPP1 ADI1 CLEC19A JAG1 CXCL11 MRPL1 KCNK6 OLR1 GRAMD1A INTS6 CAMK2N1 DTX3L OTUD1 PYGL ZNF90 LACTB PURB DUSP2 SPN TXNIP GALNT1 TUBB ZNF26 FOS CADM1 CALR DNASE2 GBP4 CELF2 ITPR1 IFI44L RASGEF1B NUDT14 HSPA1B POC1B CCL4 STMN1 CIITA CD40 OAS1 BTG2 SLC40A1 GYPC HPSE HVCN1 GP9 YBX3 PNPT1 ARHGAP6 RAMP1 CEBPZ HLA-DRA HLA-A NOPCHAP1 HLA-C JUN UCP2 NFKBIZ RUNX1 PDGFA RGS12 BCL6 H1-2 GADD45B SCPEP1 B4GALT1 HLA-DMB SRGAP2C VASP APOL6 NFKB1 SERPINA1 S100A11 OAS3 CFAP210 AGO3 DUSP6 IL1B EHD4 XBP1 ANXA5 LITAF TMEM192 TRIM22 SOD2 GCC2 PSME2 IFT74 GCH1 TRIM14 TESC CD74 XRN2 FTH1 PDPN LRG1 HSPA5 TMEM176B LIPA PTMS EGR3 PIM3 SAMD9L DHRS9 LAP3 FCER1G CCND1 STAT1 STAMBPL1 ZNF430 HSP90AA1 LGALS1 ALOX5AP EDN1 ALAS1 CCL8 MX2 PLAUR BIN1 SPATS2L CACNA1D SSBP2 PAFAH2 CEBPA SLC2A6 RNF213 LILRB1 MT1M NAP1L1 GIMAP7 BAZ1A LRRC39 RASSF4 HLA-F MT3 CHI3L1 CD83 C1orf54 GAPT NDUFA3 RASSF8 SCIN ID2 PMEPA1 JUNB NPL CELF4 OASL STAT2 LPL HLA-DRB5 IFI44 SAMD9 EBI3 GPNMB OAS2 GPR84 MNDA DUSP1 SOCS6 TIMP1 CRYAB SLC1A2 TRIM56 PDIA4 CTSL ATP11C SLA RELB ITGAX MYO1E HERC6 NAMPT CSGALNACT1 PDE4B GLRX PPM1K BATF EIF2AK2 KLF6 PLEK ZBP1 APOE IKBKE ATF5 LIMK2 PADI2 ADGRG1 PFN2 SAV1 ITGAV TGFBR1 ZC3HAV1 ATP6V1F MS4A4A IFIT2 ANXA3 POU2F2 SFMBT2 WARS1 SKIL APOOL IGF1 ANKRD22 ISG15 NCF1 PLA2G7 FABP3 MS4A6A
